Source: Rummagene, which extracts columns of genes from supplementary tables. Genes are given as human symbols even where the study used another organism, and not in the table's order.

Genes (223): OGDH NAXE SCN2A FECH GOT1 ATP5PB HMGCL ANXA2 HADH LDHB ACOT13 CPT2 IDH1 MRPL47 ME2 CRYAB CRAT EEF1G IDH2 NDUFB6 NLRX1 ACAD9 SLC25A11 CYC1 GATD3 LRPPRC ENO1 HRG UQCRH ATP2A2 NDUFA5 ALDH4A1 L2HGDH AHCY IDH3A TPM1 ACADSB IVD ACTC1 LMNA SLC25A3 ACSS2 CA1 H3-3A TXNRD2 ALDOA DES UQCRQ ANXA5 UBE2F PABPC4 CS LDHA DLAT EEF1A2 PYGM NNT ACAA2 CLYBL ATP5F1B NDUFS1 MDH1 UQCRC1 GLUD1 ACADM COX5A GOT2 GPI MCCC1 TTR HSPD1 RYR2 ATP5F1D TGM2 KYAT3 MDH2 HBB H2AZ1 ECHS1 SOD1 AIFM1 COX5B TPI1 ANXA6 CLIC4 ENO3 HSPA8 CREBBP HSPA9 COQ9 ACADL NDUFS6 VDAC3 FASN PPIA ALDH2 HSPE1 PPP2R1A ABCB7 SOD2 SUCLG1 AUH PRDX5 COX4I1 VDAC2 PGAM1 FABP3 NEDD8 ANXA1 HIBCH BDH1 SLC25A4 ACSF2 TNNI3 SUCLG2 ACADS CISD1 ETFA ALDH6A1 ATP5F1A FLNC SUCLA2 FETUB UQCRC2 GAPDH NDUFV2 GSTM2 MSX2 HIBADH PDHA1 OXCT1 ATP5IF1 HSP90AA1 HNRNPU ACADVL SARS2 UQCRFS1 EIF5A2 WDR1 DLST ALDH1L1 CCT8 MYL3 NDUFV1 MYH7 NDUFB11 DBI HADHA SDHA ATP5F1C NDUFA2 H2BC3 TNNT2 DECR1 NDUFB9 NAA50 COQ6 SMC3 NDUFAB1 ETFDH H4C4 FHL1 FABP5 TUFM TTN UQCRB SERPINA3 PPA2 PDHX ACO2 VIM ETFB ALB HSPB1 IDH3B EEF2 NIT2 PPIF ALDH7A1 PCCA TNNC1 PRDX3 EP300 HMGN1 ARHGDIA ACTN2 VDAC1 NDUFA10 MB H2BC18 DLD NDUFA12 TF SCP2 NDUFS3 ACSF3 CYP4V2 COX7A2L ECH1 ACAT1 LTA4H SLC25A12 ACAD10 EEF1A1 PSMB3 BPHL NDUFA9 ING4 IARS2 HADHB PDHB HSDL2 LAP3 ATP5PF PEBP1 MYL2 ATP5PD NIPSNAP2 ECI1 TALDO1 TPM3 LPP ATP5PO
Column: pone.0067513.s002.xlsx-Acetylated_Proteins-Unnamed_1
Caption: mapped the guinea pig sites to their corresponding lysine residues in humans (Uniprot/SwissProt numbering; **Table S2**)  Acetyl-proteins & Sites. Sheet 1: Additional annotation is provided for Figure 3 in the manuscript, including the numbering of orthologous lysines in human sequences. A simplified gene ontology annotation (GO SLIM) is also provided as well as the distribution of identified peptides across biological samples and subcellular fractions. Sheet 2 provides a list of the genes represented in our dataset that were not present in the studies of Choudhary et al [3]., Zhao et al [6]. or Kim et al [4].(XLSX)  Click here for additional data file

Genes (50): CLYBL COQ9 COX5A CKM TNNC1 FABP3 TTR MB AUH PGAM1 NDUFV2 CKMT2 UQCRFS1 NDUFB9 RYR2 NIT2 UQCRQ NLRX1 ATP5F1D SLC25A12 FLNC NDUFB6 ACAD10 HRG ENO3 ACOT13 TGM2 TNNI3 CYC1 LPP CRYAB NAXE MYL3 CA1 ALDH7A1 SCN2A FETUB TNNT2 MYL2 HIBADH H4C4 NDUFS3 PEBP1 EIF5A2 IDH3G CCDC183 ACTN2 NDUFB11 MYH7 COQ6
Column: pone.0067513.s002.xlsx-Unique_genes_in_Figure_1C-Gene_products_not_found_in_Choudhary_Zhao_et_al_or_Kim_et_al

Paper: PMC3699649
